Paper: PMC11919606
Gene lists read by software from the paper's tables and supplementary files (Rummagene). Names were converted to human gene symbols, whatever the organism studied; row order is not kept.

Column: mmc1.pdf-9-BPA
Genes (5): HNF4A, MYB, MYC, SPI1, TAAR1
